Source: Rummagene, which extracts columns of genes from supplementary tables. Genes are given as human symbols even where the study used another organism, and not in the table's order.

Genes (2380): AATF, ABCA2, ABCB10, ABCB8, ABCC1, ABCC5, ABCC8, ABCF1, ABHD18, ABL1, ABL2, ABT1, ACACA, ACBD5, ACER2, ACP3, ACSL1, ACTA2, ACTB, ACTG1, ACTN4, ACTR3, ACVR1B, ACVR1C, ACVR2B, ADAM10, ADAM12, ADAM9, ADAMTS1, ADAMTS12, ADAMTS5, ADAT1, ADCK2, ADCY1, ADCY9, ADGRG1, ADGRL2, ADIPOR2, ADNP, ADPGK, ADRB2, ADRM1, AEN, AFF4, AFG1L, AGAP1, AGFG2, AGL, AGO1, AGO2, AGO3, AGO4, AHCTF1, AHCYL1, AHNAK, AIDA, AK2, AK6, AKAP8, AKIRIN1, AKR1A1, AKT1, ALAS1, ALCAM, ALDH7A1, ALDOA, ALG10B, ALG3, ALG8, ALOX5, AMD1, AMOT, AMPH, ANAPC1, ANAPC13, ANKFY1, ANKHD1-EIF4EBP3, ANKMY2, ANKRA2, ANKRD12, ANKRD13A, ANKRD17, ANKRD46, ANKRD49, ANKRD52, ANKRD9, ANKZF1, ANLN, ANO2, ANP32E, ANTXR1, ANXA8, ANXA8L1, AP1B1, AP1M1, AP2A1, AP2S1, AP3M1, AP3S2, APAF1, APH1A, APLF, APPL1, APRT, AR, ARCN1, AREL1, ARF4, ARF6, ARFGEF1, ARFIP2, ARG2, ARHGAP1, ARHGAP17, ARHGAP18, ARHGAP23, ARHGAP26, ARHGAP28, ARHGDIA, ARHGEF2, ARHGEF40, ARHGEF5, ARHGEF7, ARID1A, ARID1B, ARID3A, ARID3B, ARID5B, ARIH1, ARK2C, ARL15, ARL2BP, ARL5B, ARL6IP1, ARL8A, ARMC8, ARPC2, ARPP19, ARSK, ASAP1, ASB13, ASCC2, ASCC3, ASH1L, ASIC1, ASPA, ASPH, ASPSCR1, ASTE1, ATAD3B, ATE1, ATF2, ATF4, ATF6B, ATG16L1, ATG4B, ATG9A, ATOX1, ATP11C, ATP13A3, ATP1A1, ATP2A2, ATP2B1, ATP2C1, ATP5F1B, ATP5PO, ATP6V0A1, ATP6V1B2, ATP6V1C1, ATP6V1F, ATP6V1G1, ATP7B, ATP8B1, ATP8B3, ATPAF1, ATXN1L, ATXN2, ATXN2L, ATXN7L3B, AUP1, AURKA, AURKB, AVL9, B3GALNT1, B3GNT5, B4GALT3, B4GALT6, BACH1, BAG5, BAG6, BAHD1, BAX, BAZ1A, BAZ1B, BAZ2A, BAZ2B, BBS7, BBX, BCAP29, BCAS4, BCAT1, BCCIP, BCL2L11, BCL7A, BCL9, BCOR, BCORL1, BDKRB2, BFSP1, BGLAP, BICC1, BIRC2, BIRC3, BIRC5, BLM, BLOC1S1, BLOC1S4, BLVRB, BMP2, BMP5, BMP7, BMPR2, BNIP3L, BORCS8, BPTF, BRAF, BRD10, BRD2, BRD3, BRD4, BRMS1L, BRPF1, BRPF3, BRWD1, BRWD3, BTBD7, BTBD9, BTG2, BTN2A1, BTRC, BZW2, C11orf52, C1GALT1, C1orf21, C3orf38, C3orf52, C5orf15, C5orf24, C6orf120, C6orf136, C6orf62, C8orf58, C9orf40, CA12, CACNG8, CALCOCO2, CALD1, CALM1, CALM3, CALU, CAMK2D, CAMSAP1, CAND1, CAP2, CAPG, CAPRIN1, CARF, CARHSP1, CASP3, CASP8AP2, CBL, CBLL1, CBX5, CBX6, CCDC134, CCDC15, CCDC186, CCDC28B, CCDC50, CCDC51, CCDC71, CCDC71L, CCER2, CCL7, CCNA1, CCNA2, CCNB1, CCNB2, CCND1, CCND2, CCND3, CCNE2, CCNF, CCNG1, CCNJ, CCNK, CCNT2, CCNY, CCR5, CCSER1, CCT8, CD151, CD164, CD200R1, CD2BP2, CD46, CD74, CD80, CD81, CD83, CD99, CDC25A, CDC27, CDC34, CDCA8, CDH26, CDIN1, CDIP1, CDIPT, CDK12, CDK13, CDK2, CDK6, CDKAL1, CDKN1A, CDT1, CDV3, CELSR3, CEMIP2, CENPB, CENPK, CENPV, CEP120, CEP126, CEP290, CEP44, CERCAM, CERS2, CFL2, CHAC1, CHAF1A, CHD1, CHD3, CHD4, CHD5, CHD7, CHKA, CHMP2A, CHMP3, CHPF2, CHRAC1, CHRND, CHST3, CHST9, CHTF18, CHTF8, CHUK, CIAO1, CIAO2A, CISH, CIZ1, CKAP2, CKAP2L, CKAP4, CKB, CKS2, CLCA2, CLDN1, CLDN12, CLDND1, CLIC4, CLINT1, CLN6, CLN8, CLPX, CLUH, CMAS, CMC1, CNBP, CNDP2, CNIH1, CNKSR3, CNNM3, CNOT1, CNOT11, CNOT2, CNOT4, CNOT7, CNTRL, COA7, COIL, COL15A1, COL1A1, COL1A2, COL3A1, COL4A1, COL4A2, COMMD9, COPA, COPB2, COPG1, COPS2, COPS6, COQ10B, COQ9, COX14, COX7B, COX8A, CPD, CPEB4, CPNE1, CPS1, CPSF1, CPSF7, CRAMP1, CREB3L2, CREM, CRK, CRKL, CRNKL1, CRTAP, CRY2, CRYBG3, CS, CSDE1, CSNK1D, CSNK2A1, CSRNP2, CTBP2, CTCF, CTDP1, CTDSPL2, CTPS1, CTPS2, CTR9, CTSA, CTSC, CUL1, CUL2, CUL3, CUX1, CXXC5, CYP1A2, CYP2J2, CYP2R1, CYRIB, CYSTM1, CYTH1, CYTH3, DAB2IP, DAXX, DBNL, DCAF15, DCAF7, DCD, DCP2, DCPH1, DCTD, DCTPP1, DCUN1D2, DDHD1, DDX10, DDX17, DDX18, DDX20, DDX21, DDX28, DDX3X, DDX41, DDX49, DDX6, DEDD, DELE1, DENND4B, DENND5A, DENR, DFFA, DHTKD1, DHX16, DHX30, DHX33, DHX57, DHX9, DIABLO, DIAPH1, DICER1, DIDO1, DIP2B, DIPK1B, DLAT, DLC1, DLGAP4, DMKN, DNA2, DNAAF5, DNAAF9, DNAH1, DNAJA2, DNAJB11, DNAJC1, DNAJC11, DNAJC13, DNAJC27, DNAJC8, DNASE1, DNM3, DNMBP, DOCK5, DOCK7, DOK3, DOLK, DONSON, DORIP1, DPF2, DPH3, DPYSL5, DRAXIN, DRG2, DROSHA, DSEL, DSG2, DSP, DST, DUSP1, DUSP12, DUSP16, DUSP18, DUSP2, DUSP22, DUSP23, DUSP4, DUSP5, DUSP6, DUSP7, DYNC1H1, DYNC1LI2, DZIP1, E2F3, E2F4, E2F5, E2F6, E2F7, EAF1, ECE2, ECHDC1, EDEM2, EDEM3, EDN1, EEA1, EEF1A1, EEF1E1, EEF2, EFCAB14, EFNA1, EFTUD2, EGLN2, EGR1, EHD4, EHMT1, EIF1, EIF1AD, EIF2A, EIF2AK1, EIF2AK4, EIF2B3, EIF2S3, EIF3C, EIF3D, EIF3K, EIF4A1, EIF4A2, EIF4E2, EIF4EBP2, EIF4ENIF1, EIF4G1, EIF4G2, ELF4, ELK4, ELL2, ELMOD2, ELOVL1, EMC1, EMC4, EMC6, EML1, EMSY, ENC1, ENG, ENO1, ENTPD4, ENTPD6, EP300, EP400, EPB41, EPB41L3, EPC1, EPG5, EPHA4, EPHA7, ERAP2, ERC1, ERCC1, ERCC6, ERGIC2, ERGIC3, ERLIN1, ERO1A, ESD, ESPL1, ESRP1, ETFA, ETV3, EXD3, EXO1, EXOC4, EYA3, F2, FADS2, FADS3, FAM120A, FAM131A, FAM13A, FAM217B, FAM222B, FAM43A, FAM53C, FANCD2, FANCM, FAR1, FARP2, FAS, FASTKD4, FAT1, FAT3, FBL, FBN1, FBXL16, FBXL19, FBXL5, FBXL6, FBXO11, FBXO22, FBXO3, FBXO32, FBXO33, FBXO45, FBXO6, FBXO8, FBXW2, FBXW5, FCHO2, FEN1, FGD6, FGFR1, FGFRL1, FHDC1, FHIP1A, FHIP2A, FIGN, FKBP1A, FKBP3, FKTN, FLAD1, FLCN, FLII, FLNA, FMC1-LUC7L2, FN1, FNBP4, FNDC3A, FNDC3B, FNIP2, FOSL1, FOXK1, FOXM1, FOXN2, FOXO1, FOXP1, FOXP2, FOXRED1, FOXRED2, FRS2, FSTL1, FTO, FUCA1, FXR2, FYRD1, FZD2, FZD3, G3BP1, G6PD, GABPB2, GALNT1, GALNT11, GALNT2, GAN, GAPDH, GAPVD1, GAREM1, GARRE1, GATA6, GATAD2A, GATC, GATM, GBF1, GCN1, GCNT2, GDE1, GDF11, GDI1, GDPD5, GEMIN4, GEMIN5, GEMIN7, GET3, GFM2, GFOD2, GGA3, GGCT, GGPS1, GINS4, GIT2, GJC1, GLB1, GLCCI1, GLI2, GLMN, GLO1, GLRX3, GLRX5, GLS, GMFB, GMFG, GMNN, GNAS, GNB1, GNG5, GNPDA1, GNS, GOLGA3, GOLGA4, GOLT1B, GPATCH1, GPATCH4, GPATCH8, GPCPD1, GPD2, GPHN, GPI, GPM6B, GPN2, GPR137C, GPR157, GPR45, GPR63, GPR75-ASB3, GPRC5A, GPRIN3, GPSM2, GRAMD1A, GREB1L, GRK2, GRK6, GRPEL1, GRPEL2, GSK3A, GSPT1, GSR, GSTO1, GTF2B, GTF3C1, GTF3C2, GTF3C4, GTPBP3, GTPBP4, GXYLT1, GYG1, GYS1, GYS2, H1-10, H1-2, H2AX, H2AZ2, H2BC13, H3C1, H3C11, H3C12, H3C13, H3C14, H3C15, H3C2, H3C3, H3C4, H3C6, HACD2, HADHA, HAND1, HAPSTR1, HARS1, HAUS6, HBP1, HCFC1, HCFC2, HCN2, HDAC2, HDLBP, HDX, HEATR3, HECTD1, HELLS, HERC1, HES1, HGH1, HGS, HIC2, HIF1A, HIF1AN, HIPK1, HIPK2, HIPK3, HIVEP2, HK1, HLA-DPA1, HMGA1, HMGA2, HMGB1, HMGCS1, HMGXB3, HNRNPA0, HNRNPF, HNRNPL, HNRNPU, HNRNPUL1, HOMER2, HOOK1, HOXA1, HOXA9, HOXB6, HOXC6, HOXC8, HOXD10, HOXD11, HPS3, HS2ST1, HS6ST3, HSBP1L1, HSF2, HSP90AA1, HSP90B1, HSPA14, HSPA1A, HSPA1B, HSPA8, HSPG2, HSPH1, HTR6, HTT, HUWE1, HYCC1, IARS1, IARS2, IBA57, ICMT, ICOSLG, IDE, IDH2, IDI1, IFI44L, IFIT5, IFITM10, IFNB1, IFNLR1, IFRD1, IFT122, IFT56, IGDCC3, IGDCC4, IGF1R, IGF2, IGF2BP1, IGF2BP2, IGF2BP3, IGHMBP2, IGSF3, IGSF8, IKZF2, IL17RC, IL6R, ILRUN, IMMT, IMP4, IMPDH1, IMPDH2, INF2, INIP, INO80D, INPP5F, INPPL1, INSR, INTS1, INTS11, INTS14, INTS5, INTS6L, INTS7, INTU, IP6K1, IPCEF1, IPO11, IPO4, IPO7, IPO8, IRF2BP2, IRF3, IRF4, IRGQ, IRS2, IRS4, ISG20L2, ISOC2, IST1, ITGAV, ITGB5, ITPR2, ITPRID2, ITSN2, JADE3, JAG1, JAGN1, JAK1, JAM3, JMJD4, JMY, JPH3, KANK3, KARS1, KAT2A, KAT5, KATNAL1, KAZN, KBTBD2, KCNC4, KCNH2, KCNJ2, KCNN4, KCTD12, KCTD3, KCTD5, KDELR1, KDM2B, KDM3B, KDM4A, KDM5C, KDM6A, KDM6B, KHSRP, KIAA1549, KIAA1586, KIAA1671, KIDINS220, KIF1C, KIF2A, KIF5C, KIFAP3, KIFC1, KLF10, KLF11, KLF12, KLHDC8B, KLHL11, KLHL12, KLHL42, KMT2B, KMT2D, KMT2E, KMT5B, KMT5C, KPNA2, KPNA5, KPNA6, KREMEN1, KXD1, KYAT3, L3MBTL4, LACTB2, LAMC1, LANCL1, LARP1, LASP1, LATS1, LBR, LCLAT1, LCOR, LDB1, LDB2, LDLR, LEMD3, LEPROT, LEPROTL1, LGR4, LHFPL6, LHX1, LIMD1, LIMD2, LIN28A, LIN28B, LIN54, LIN7C, LIPH, LIPT2, LLGL1, LLPH, LMAN2, LMBR1L, LMNA, LMNB1, LNPK, LONP2, LPAR1, LPCAT3, LPGAT1, LPIN1, LPL, LRATD2, LRBA, LRCH2, LRCH4, LRGUK, LRIG2, LRIG3, LRP1, LRPAP1, LRRC20, LRRC40, LRRC41, LRRC42, LRRC47, LRRC59, LRRC8A, LSG1, LSM6, LTA4H, LTAP1, LUC7L, LUC7L2, LY6K, LYL1, LYPD3, LZIC, LZTS3, MAB21L1, MACC1, MACF1, MACIR, MACROH2A2, MAD2L1, MAGEB1, MAGI2, MAML3, MANEAL, MANSC1, MAP1B, MAP2K2, MAP2K4, MAP3K1, MAP3K2, MAP3K7, MAP4, MAP4K3, MAP7, MAP7D1, MAPK1, MAPK6, MAPK8, MAPKAP1, MAPRE1, MAPRE3, MARCKS, MARCKSL1, MARK2, MARK3, MARS2, MAST1, MAST4, MAT2B, MATN2, MAVS, MAZ, MBD4, MBD6, MBNL2, MBOAT2, MCAT, MCM3, MCM3AP, MCM4, MCM6, MCM7, MDM2, MDM4, MEAF6, MEAK7, MED12, MED13, MED13L, MED14, MED19, MED21, MED25, MED28, MED6, MED8, MEF2C, MEF2D, MELTF, MEN1, MFHAS1, MFSD12, MGA, MGAT4A, MGAT5, MGME1, MIB1, MICU1, MID1, MIDN, MIEF1, MIEN1, MIER2, MIOS, MIPEP, MKI67, MKLN1, MKRN2, MLEC, MLH1, MLLT1, MLLT10, MLXIP, MMACHC, MMADHC, MMS22L, MOB1A, MOB1B, MOCS3, MON1B, MON2, MOV10, MPG, MPHOSPH6, MPND, MRGBP, MRM1, MRM3, MRPL17, MRPL37, MRPL47, MRPL9, MRPS11, MRPS17, MRPS2, MRPS24, MRPS33, MRPS9, MSANTD2, MSH6, MSI1, MSL2, MSN, MT-ATP6, MT-ATP8, MT-CO1, MT-CO2, MT-CO3, MT-ND1, MT-ND2, MT-ND4, MT-ND4L, MT-ND5, MTCL1, MTCL2, MTDH, MTF2, MTFP1, MTMR12, MTMR14, MTMR6, MTMR9, MTPN, MTR, MTRF1, MTRR, MTSS2, MTUS1, MTUS2, MTX3, MUC16, MVK, MYC, MYCBP, MYCBP2, MYCN, MYH15, MYH9, MYLK3, MYO1C, MYO1E, MYO5C, MYO9A, MYO9B, MYOF, NAA10, NAA15, NAA20, NAA25, NAA30, NAA40, NAA50, NABP2, NACA, NADK, NAF1, NAP1L1, NARF, NARS1, NARS2, NBEAL2, NBPF1, NBPF10, NBPF11, NBPF12, NBPF14, NBPF20, NCAPD2, NCAPG2, NCKAP5L, NCOA3, NCOA5, NCOA6, NCOR1, NCOR2, NDC1, NDOR1, NDRG1, NDRG3, NDST2, NDUFA10, NDUFA3, NDUFAF7, NDUFV3, NECAB3, NEDD4, NEDD4L, NEK7, NEK9, NEMP1, NFAT5, NFATC1, NFATC3, NFE2L1, NFKBIA, NFS1, NFU1, NGRN, NHERF1, NHLRC3, NHSL1, NHSL3, NIBAN2, NIPA1, NIPA2, NIPBL, NLE1, NLK, NME1, NME4, NME6, NMNAT1, NMT1, NNT, NOC3L, NOL4L, NOL6, NOLC1, NOMO1, NOMO2, NOMO3, NOP10, NOP14, NOP53, NPAT, NPLOC4, NPTN, NR2C2, NR2E1, NR2F2, NR4A1, NR4A2, NR6A1, NRARP, NRAS, NRBF2, NRDC, NRP1, NRSN2, NSA2, NSD3, NSMCE4A, NSRP1, NSUN2, NT5C2, NT5DC2, NTPCR, NUAK1, NUBP2, NUCKS1, NUDT19, NUDT5, NUFIP2, NUP153, NUP155, NUP160, NUP214, NUP35, NUP43, NUP58, NUP62, NUP62CL, NUP98, NUSAP1, NVL, NWD1, NXF1, NXN, ODR4, OGT, ONECUT2, OR2AG1, ORC2, ORC4, ORMDL2, OS9, OSBPL10, OSGEPL1, OSTM1, OTUB1, OTUD7B, OTULINL, OXA1L, OXNAD1, OXR1, OXSR1, P2RX4, P2RX5, P4HA2, PA2G4, PAAF1, PABIR1, PABPC1, PACS1, PAFAH1B1, PAFAH1B3, PAG1, PAGR1, PAK1, PALD1, PAN3, PANK2, PAPOLA, PAPSS1, PARD3, PARP1, PARS2, PARVB, PATL1, PAX3, PAXX, PBRM1, PBX1, PBX2, PBX3, PCBP2, PCCB, PCDH18, PCDHAC2, PCGF3, PCM1, PCNX2, PCNX4, PCSK6, PCTP, PCYOX1, PCYT1A, PCYT1B, PCYT2, PDCD10, PDCD11, PDCD4, PDCL3, PDE12, PDE7A, PDGFB, PDHX, PDK1, PDP2, PDPR, PDS5A, PDZD2, PEDS1-UBE2V1, PEG10, PER1, PEX1, PEX11B, PEX13, PEX19, PEX6, PFKFB2, PFKFB3, PFKL, PFKM, PFN1, PGM1, PGM2L1, PGM3, PGRMC1, PGS1, PHB2, PHF10, PHF19, PHF21A, PHF8, PHKA1, PHLDA3, PHLDB2, PHLPP1, PI4KB, PICALM, PIEZO2, PIGC, PIGG, PIGM, PIGP, PIGT, PIGU, PIGW, PIH1D1, PIK3C2B, PIK3CA, PIK3IP1, PIP4K2C, PIP4P1, PITHD1, PITPNM3, PKD1, PKN2, PLAG1, PLAGL1, PLAGL2, PLBD2, PLCB3, PLCB4, PLCG1, PLCXD1, PLD3, PLEC, PLEKHA1, PLEKHA8, PLEKHM2, PLEKHO1, PLK1, PLK2, PLOD2, PLXDC2, PLXNA1, PLXNB2, PLXNC1, PLXND1, PM20D2, PMAIP1, PMF1, PMF1-BGLAP, PMPCB, PNKD, PNMA2, PNPO, PNRC1, POC1B-GALNT4, PODXL2, POFUT4, POGK, POLD2, POLL, POLQ, POLR1A, POLR1B, POLR2A, POLR2C, POLR2D, POLR2H, POLR2L, POLR3A, POLR3B, POLR3D, POLR3G, POM121, POM121C, POMT2, PON2, POP1, POPDC1, POSTN, POTEM, POU2F1, PPARGC1A, PPID, PPM1G, PPP1CA, PPP1R12A, PPP1R12C, PPP1R15B, PPP1R16B, PPP1R3D, PPP1R7, PPP2CA, PPP2CB, PPP2R1B, PPP2R2A, PPP2R5A, PPP2R5D, PPP2R5E, PPP4C, PPRC1, PRDM1, PRDM2, PRDM4, PRDM5, PREB, PREP, PREX1, PRIM1, PRKAA1, PRKAA2, PRKAB2, PRKAG1, PRKAR2A, PRKCSH, PRKD1, PRKD2, PRLR, PRMT2IP, PROSER3, PRPF19, PRPF31, PRPF38B, PRPF8, PRPS1, PRR3, PRRC2A, PRRC2B, PRRC2C, PRTG, PRXL2A, PSAT1, PSD3, PSMA4, PSMB2, PSMB3, PSMC4, PSMD11, PSMD9, PSME3, PSMG4, PTBP1, PTCD1, PTCHD1, PTGES2, PTGES3, PTGES3L, PTGES3L-AARSD1, PTGFRN, PTGR3, PTGS2, PTK2, PTP4A2, PTPN23, PTPN4, PTPN6, PTPRJ, PTPRU, PTTG1, PUM1, PUM2, PURA, PUS1, PVR, PWWP2A, PXDN, PXT1, PYCR3, PYGO1, PYGO2, QKI, QNG1, QRSL1, QSER1, RAB10, RAB11A, RAB11FIP2, RAB38, RAB3GAP2, RAB3IP, RAB40C, RAB4A, RABEP1, RAC1, RAD54B, RAD54L, RAD54L2, RAE1, RAI1, RALB, RALGAPA2, RALGAPB, RALY, RANBP2, RANBP6, RAP1GDS1, RAP2C, RAPGEF2, RARG, RASSF8, RB1, RB1CC1, RBBP5, RBBP6, RBBP9, RBFOX1, RBFOX2, RBL2, RBM10, RBM11, RBM12, RBM12B, RBM19, RBM22, RBM28, RBM34, RBMS1, RBMS2, RBMX, RBMXL1, RBPJ, RBPMS, RBSN, RC3H2, RCC1L, RCSD1, RDH10, RDX, REEP4, REPS1, REST, REV3L, REXO1, RFC5, RFFL, RFK, RFTN1, RFWD3, RFX7, RGL2, RGMB, RGS16, RGS17, RGS3, RHNO1, RHOB, RHOBTB3, RHOF, RHOG, RIC1, RIIAD1, RIMKLA, RIMOC1, RIOK2, RIOK3, RIPK2, RLF, RLIG1, RNASE10, RNASEH2B, RNF103, RNF111, RNF115, RNF145, RNF152, RNF167, RNF20, RNF217, RNF25, RNF40, RNF41, RNF43, RNF44, RNF6, RNFT1, RNGTT, RNMT, RO60, ROGDI, RORA, RPAP1, RPF1, RPIA, RPL12, RPL18, RPL18A, RPL22L1, RPLP1, RPN2, RPP38, RPRD2, RPS24, RPS29, RPS4X, RPS6KA5, RPS6KB2, RPSA, RPSA2, RPUSD3, RRAGA, RRBP1, RRM2, RRP1B, RRP7A, RRP8, RSBN1L, RSPRY1, RTCA, RTL10, RTTN, RUFY3, RXRB, S100PBP, S1PR1, SACS, SAFB, SALL2, SALL3, SALL4, SAMD10, SAMD4B, SAMD5, SAP18, SARAF, SARS2, SBF1, SBK1, SBNO1, SC5D, SCAF1, SCAF4, SCAF8, SCAMP1, SCAMP3, SCD, SCML2, SCRN1, SCYL1, SDAD1, SEC11A, SEC14L1, SEC16A, SEC23B, SEC24A, SEC24C, SEC31A, SEC63, SECISBP2, SECISBP2L, SEL1L, SEMA4C, SEMG2, SENP5, SERBP1, SERINC3, SERINC5, SERP1, SERPINA3, SERPINH1, SERTAD2, SESN1, SESN2, SESTD1, SETD1A, SETD1B, SETD5, SF3B1, SF3B2, SF3B4, SF3B5, SFMBT1, SFSWAP, SGO1, SH2B1, SH3GLB1, SH3PXD2A, SH3TC1, SHKBP1, SHLD2, SHLD3, SHMT2, SIGMAR1, SIK1, SIKE1, SIM2, SIMC1, SIN3A, SIRAL2, SKI, SKIL, SKP2, SLC10A3, SLC10A7, SLC11A2, SLC12A7, SLC15A4, SLC16A10, SLC16A14, SLC16A3, SLC16A9, SLC19A2, SLC1A4, SLC25A1, SLC25A10, SLC25A12, SLC25A13, SLC25A19, SLC25A24, SLC25A25, SLC25A27, SLC25A3, SLC25A32, SLC25A39, SLC25A4, SLC27A2, SLC27A4, SLC29A1, SLC2A1, SLC30A1, SLC30A3, SLC30A7, SLC33A2, SLC35C1, SLC35D2, SLC35F1, SLC35F6, SLC37A4, SLC38A1, SLC38A2, SLC38A5, SLC38A7, SLC41A2, SLC43A3, SLC4A5, SLC4A7, SLC52A3, SLC5A6, SLC61A1, SLC66A1, SLC6A8, SLC71A1, SLC7A6, SLC9A6, SLCO5A1, SLF2, SMAD5, SMAD7, SMAGP, SMAP1, SMARCA1, SMARCA4, SMARCB1, SMARCC1, SMARCC2, SMARCD1, SMC1A, SMC4, SMCR8, SMG1, SMG7, SMG9, SMIM13, SMIM3, SMUG1, SNAP23, SNRNP200, SNRPA, SNRPC, SNRPE, SNU13, SNX12, SNX16, SNX2, SNX24, SNX25, SNX30, SOAT1, SOBP, SOCS3, SOCS7, SOD2, SON, SOX13, SOX5, SP1, SP100, SP3, SP4, SPATA12, SPATA2, SPCS3, SPECC1, SPINDOC, SPINT1, SPN, SPOUT1, SPR, SPRING1, SPRYD4, SPRYD7, SPTBN2, SPTY2D1, SRCAP, SREK1, SRF, SRGN, SRM, SRRD, SRSF1, SRSF10, SRSF11, SSH2, SSX2IP, ST13, ST3GAL6, STAMBP, STARD13, STARD4, STC2, STEAP3, STIM1, STIM2, STING1, STIP1, STK24, STK38, STK4, STK40, STOX2, STX3, SUB1, SUCO, SUMO2, SUMO3, SUPT16H, SUPT20H, SUPT4H1, SUV39H2, SVIL, SYNCRIP, SYNE1, SYNE2, SYNGR2, SYNJ2, SYNM, SYS1, SYT16, SYT7, SZRD1, SZT2, TAB2, TACC3, TAF5L, TAF9, TAF9B, TALDO1, TAOK1, TAP1, TAPBP, TBC1D12, TBC1D13, TBC1D15, TBC1D20, TBC1D25, TBC1D9, TBK1, TBPL1, TCF20, TCF7L2, TCOF1, TEAD1, TENM3, TENT2, TEPSIN, TERF2, TERF2IP, TES, TET2, TET3, TEX2, TFAP2A, TFIP11, TFRC, TGFBR1, TGFBR2, TGFBR3, TGOLN2, THAP2, THBS1, THEM6, THG1L, THOC5, THRA, TIA1, TIAM1, TIMCC, TIMM23, TIMM50, TIMM8A, TIMM9, TJP1, TK1, TLCD1, TLCD3A, TLE1, TLN1, TLNRD1, TLR4, TM7SF2, TMBIM6, TMED4, TMED5, TMEM101, TMEM106A, TMEM115, TMEM138, TMEM167A, TMEM185B, TMEM201, TMEM243, TMEM254, TMEM267, TMEM33, TMEM38A, TMEM60, TMEM63A, TMEM63B, TMEM65, TMPPE, TMPRSS2, TMTC3, TNFAIP1, TNFRSF11A, TNFSF10, TNFSF13, TNFSF9, TNPO1, TNPO3, TNRC6A, TNRC6B, TOE1, TOMM20, TOR1A, TOR1AIP2, TOR4A, TOX3, TP53, TP53INP1, TPBG, TPD52L2, TPM4, TPP2, TPR, TPT1, TRABD, TRAK1, TRAPPC1, TRIB1, TRIB3, TRIM24, TRIM25, TRIM28, TRIM32, TRIM41, TRIM65, TRIM71, TRIO, TRIP12, TRMT1, TRMT112, TRMT1L, TRNT1, TRRAP, TRUB2, TSC1, TSC22D1, TSC22D2, TSC22D3, TSEN15, TSEN34, TSPAN14, TSPAN3, TSPYL1, TSPYL4, TSR1, TSSC4, TST, TTC17, TTC9C, TTI1, TTLL11, TTLL12, TTLL4, TTLL9, TUBA1B, TUBA1C, TUBB, TUBG1, TUBGCP2, TUBGCP3, TUSC2, TUT1, TUT4, TXLNA, TXNDC11, TXNL4A, TYK2, TYMS, U2SURP, UAP1, UBA1, UBA3, UBAP2, UBAP2L, UBASH3B, UBE2A, UBE2D2, UBE2D3, UBE2G2, UBE2I, UBE2J1, UBE2K, UBE2M, UBE2Q1, UBE2W, UBE3B, UBE4B, UBN2, UBOX5, UBQLN1, UBR1, UBR2, UBR3, UBXN8, UCK1, UCK2, UGT8, UHMK1, UHRF1, ULK3, UNC13B, UNC13D, UNC5B, UNG, UQCR10, UQCRH, URB1, URM1, USO1, USP1, USP10, USP12, USP14, USP15, USP21, USP22, USP24, USP32, USP42, USP47, USP54, USP9X, USPL1, UTP11, UTP14A, UTP15, UTP25, UTP6, UTRN, UTY, VAMP1, VAMP3, VAPA, VAV2, VAV3, VCAN, VCF1, VCPIP1, VEZF1, VEZT, VGLL3, VIRMA, VMA22, VPS13C, VPS25, VPS28, VPS33A, VPS36, VPS39, VPS41, VPS4A, VPS51, VPS54, VRK1, VWA8, WAC, WARS2, WASF1, WASF2, WASL, WBP11, WDCP, WDR11, WDR24, WDR25, WDR26, WDR3, WDR33, WDR37, WDR4, WDR41, WDR48, WDR55, WDR74, WDR75, WDR81, WEE1, WIPI1, WLS, WNK1, WNT9A, WSB1, XK, XKR7, XPNPEP1, XPO1, XPO5, XPO6, XPO7, XPOT, XPR1, XRCC1, XRN1, XYLT2, YAP1, YEATS2, YIPF1, YIPF3, YIPF5, YLPM1, YME1L1, YOD1, YPEL5, YTHDC1, YTHDC2, YTHDF1, YTHDF3, YWHAE, YWHAG, YWHAZ, YY1, ZBED4, ZBTB10, ZBTB26, ZBTB32, ZBTB34, ZBTB37, ZBTB39, ZBTB41, ZBTB44, ZBTB5, ZBTB7B, ZC3H11A, ZC3HAV1, ZCCHC14, ZCCHC2, ZCCHC3, ZCCHC9, ZDHHC12, ZDHHC3, ZDHHC6, ZER1, ZFHX2, ZFHX3, ZFHX4, ZFP36, ZFP36L1, ZFP92, ZFR, ZFYVE26, ZHX1-C8orf76, ZMYM2, ZMYND8, ZNF106, ZNF107, ZNF12, ZNF121, ZNF141, ZNF142, ZNF146, ZNF148, ZNF17, ZNF195, ZNF200, ZNF207, ZNF217, ZNF25, ZNF256, ZNF260, ZNF264, ZNF267, ZNF280B, ZNF281, ZNF3, ZNF317, ZNF33A, ZNF343, ZNF385A, ZNF414, ZNF426, ZNF443, ZNF449, ZNF451, ZNF473, ZNF507, ZNF510, ZNF512B, ZNF516, ZNF532, ZNF551, ZNF566, ZNF567, ZNF57, ZNF581, ZNF585A, ZNF585B, ZNF587, ZNF606, ZNF622, ZNF629, ZNF644, ZNF652, ZNF678, ZNF687, ZNF689, ZNF691, ZNF695, ZNF710, ZNF768, ZNF792, ZNF805, ZNF841, ZNF852, ZNRF3, ZRANB2, ZSCAN22, ZSCAN9, ZSWIM6, ZSWIM8
Column: oncotarget-08-96154-s004.xls-Targets-HG-IEN_vs_LG-IEN-Unnamed_10; oncotarget-08-96154-s004.xls-Targets-HG-IEN_vs_NM-Unnamed_20
Caption: were related to ‘microRNAs in cancer’, ‘proteoglycans in cancer’, ‘hepatitis B’ and ‘cell cycle’ (**Supplementary Table 4**)

Genes (793): ABCC5, ABCG2, ABHD3, ACACA, ACIN1, ACSL3, ACTB, ACTG1, ACTR2, ADA2, ADAM17, ADAMTS19, ADD1, ADGRL2, ADIPOR1, AGAP1, AGO3, AGPAT1, AGPS, AHNAK, AKIRIN1, ALDH1A1, AMMECR1L, AMOT, ANAPC16, ANKRD28, ANP32B, ANXA1, AP1G1, AP2A1, AP3B1, AP3M1, APLP2, APOL2, APP, ARF1, ARF4, ARHGAP35, ARHGAP5, ARHGEF18, ARID1A, ARIH2, ARNT, ASPH, ASXL2, ASXL3, ATAD5, ATF2, ATF4, ATL2, ATOSA, ATP1A1, ATP2A2, ATP5PB, ATP6V1E1, ATP6V1G1, ATP7A, ATXN1, B3GNT5, B4GALT2, B4GALT5, BAG3, BAZ2A, BBC3, BCAR1, BCAT1, BCL2L11, BCL2L2, BCOR, BICD2, BIRC3, BIRC6, BMAL2, BMF, BMI1, BMPR2, BNIP3L, BRAP, BRD1, BRK1, BRWD1, BUB1B, BZW2, C15orf40, C18orf32, C1orf198, C1orf35, C6orf89, CABYR, CAD, CAND1, CANX, CASP3, CAV2, CAVIN3, CBFB, CCDC142, CCN1, CCND1, CCND2, CCNJ, CCSAP, CCSER1, CCT3, CCT5, CD164, CDC25C, CDC27, CDH2, CDK1, CDK2AP1, CDK5R1, CDK6, CDKN1B, CDKN1C, CDKN2B, CDS2, CDV3, CENPT, CEP350, CERS2, CHCHD2, CHD3, CHST3, CHSY1, CLASP1, CLCN3, CLDN11, CLDND1, CLIC1, CLN8, CLP1, CMBL, CNN2, CNNM4, CNOT1, CNOT9, CNRIP1, COPA, CORO1A, CORO1C, COX15, CPD, CPSF6, CREBL2, CREBZF, CRKL, CROT, CS, CSNK2A1, CSRNP2, CSTF2T, CTCF, CTDSPL, CTDSPL2, CTNNB1, CTPS2, CUL3, CUL4A, CXorf38, CYBB, CYP1B1, DAB2IP, DBN1, DCAF7, DCTN5, DCUN1D1, DDAH1, DDIT4, DDX17, DDX20, DDX3X, DDX3Y, DEK, DENR, DGKE, DHX15, DHX8, DICER1, DIRAS1, DKK2, DNAJC10, DNMT3A, DPH2, DPP8, DPYSL2, DST, DSTYK, DUSP19, DVL2, DYNC1H1, DYNC2I2, DYNLT2B, DYRK1A, DYRK2, E2F3, EAF1, ECPAS, EEF1A1, EEF1D, EFNA1, EHD2, EIF1, EIF2AK1, EIF4G3, EIF5A2, ELAVL2, ELF1, ELK4, ENTPD1, EPM2A, ERBB3, ERC1, ERC2, ERCC4, ERO1B, ESR1, ETS1, ETS2, ETV3, ETV5, EVL, FAABTP, FAF2, FAM168B, FAM222B, FAM53B, FARSA, FBN3, FBXO28, FBXO3, FERMT2, FERMT3, FGF2, FICD, FLNA, FMR1, FNDC3A, FNDC3B, FNIP2, FOS, FOXC1, FOXO3, FOXP1, FRAT2, FRK, FRS2, FSCN1, FUS, FUT8, G3BP1, GALNT3, GATAD2B, GCN1, GEN1, GGCT, GID8, GJA1, GLYR1, GMNN, GNAI2, GNB1, GNS, GOSR1, GPR107, GPX1, GSE1, GTF2B, GTF2E1, GTF2H1, H2AC20, H2AC4, H2AC6, H3-3B, H3C1, H3C11, H3C12, H3C13, H3C14, H3C15, H3C2, H3C3, H3C4, H3C6, HADHA, HAPSTR1, HDAC2, HDGF, HDLBP, HECTD1, HECTD2, HEG1, HELLS, HERC2, HES4, HIPK1, HIPK3, HIVEP1, HMG20A, HMGB2, HMGXB4, HNRNPA0, HNRNPA1, HNRNPA2B1, HNRNPD, HOOK3, HOXA10, HOXB7, HOXC10, HSP90B1, HSPA1A, HSPA1B, HYCC2, HYOU1, ICAM1, IFRD1, INSIG1, IPO11, IQCE, IQCJ-SCHIP1, IRGQ, ISCA1, ITGA8, ITGB8, JAK3, KARS1, KCNAB3, KCTD12, KDM5B, KHSRP, KIAA0040, KIF16B, KIF3B, KIT, KLF9, KLHL15, KLHL24, KLHL8, KMT2C, KMT5B, KPNA1, KPNA2, KPNA6, LAMC1, LAMTOR5, LARP4, LARP4B, LDHA, LDHB, LEPROT, LHFPL2, LIFR, LIMS1, LIN7C, LMBR1, LNPEP, LRP6, LRSAM1, LSM14A, LTBP2, LYRM4, LYSMD1, MAML1, MAP3K10, MAP3K4, MARK1, MARVELD1, MBD3, MBNL1, MCEE, MDFIC, MDM2, MEGF9, MEOX2, MESD, METTL17, METTL2B, MEX3A, MFAP3, MFF, MFN2, MGAT2, MIA3, MIDEAS, MIDN, MIEN1, MIER3, MKI67, MLEC, MLLT6, MME, MMGT1, MMRN1, MORF4L1, MPZL1, MRPL19, MSH6, MSN, MTA3, MTERF4, MTF1, MTOR, MTSS2, MXD1, MYBL1, MYH9, MYLIP, MYO10, MYOF, NABP2, NACC2, NAPA, NAPEPLD, NDFIP1, NDUFA1, NDUFB5, NDUFS1, NDUFV3, NFATC3, NFYA, NFYB, NFYC, NGRN, NHLRC3, NHSL1, NKRF, NKTR, NLK, NME2, NMT1, NOL11, NOP58, NPTN, NR2C2AP, NRP1, NSD1, NT5DC2, NUCLEOLIN, NUF2, NUFIP2, NUP205, NUP210, NUP43, NUP58, NUP88, NUP93, OBI1, ODC1, ORMDL3, OSBPL8, OSTM1, OXR1, PABPC1, PABPC3, PAFAH1B2, PAIP2, PALB2, PANK3, PAQR4, PARK7, PCDHGA4, PDE7B, PDE8B, PDGFD, PDIK1L, PDS5A, PEAR1, PEG10, PELO, PER2, PEX1, PEX19, PFDN6, PGBD4, PGK1, PHACTR4, PHC2, PHF10, PHF12, PHF21A, PIN4, PITPNA, PITPNM1, PKIA, PKM, PLIN3, PLOD2, PLP2, PLS3, PLXND1, POFUT1, POGZ, POLG, POU3F2, PPAT, PPFIA1, PPIA, PPP1R15A, PPP1R15B, PPP1R2, PPP2CB, PPP2R1A, PPP2R2A, PPP3CA, PPP4R2, PPP6C, PRDM16, PRELID1, PRKAA2, PRKAB2, PRMT2IP, PRR14L, PSMB5, PSMD12, PSMD4, PTBP3, PTCD3, PTEN, PTPN11, PTPRE, PTPRF, PTPRJ, PTPRM, PURB, PXN, QKI, QSER1, RAB11FIP2, RAB1A, RAB5B, RAB5C, RACGAP1, RAF1, RANBP2, RAPH1, RASEF, RBBP7, RBM17, RBM28, RBM3, RBM33, RBM39, RBM6, RBPJ, RC3H1, RC3H2, RCHY1, RCN2, RCSD1, RELT, RETREG3, REV3L, RFESD, RGMB, RHOA, RIF1, RNF20, RNF24, RNF26, RNF4, RNF44, RPL15, RPL21, RPLP0, RPS24, RPS7, RREB1, RUNDC3B, SACK1D, SAPCD2, SAR1A, SATB1, SCARB2, SCD, SDC1, SDC2, SDCBP, SEC23A, SEC24B, SECISBP2L, SEH1L, SELE, SEMA6D, SEPHS1, SERBP1, SERINC1, SESN2, SESN3, SETD1B, SETD5, SF1, SF3B3, SF3B6, SFT2D2, SFT2D3, SGPL1, SGTA, SHLD2, SIX1, SKI, SKIC8, SLAMF6, SLC20A1, SLC25A36, SLC25A44, SLC30A1, SLC30A7, SLC35F6, SLC38A1, SLC39A6, SLC40A1, SLC44A1, SLC6A9, SLC71A1, SLC7A11, SLC7A6, SMARCA5, SMC1A, SMCHD1, SNAP23, SNTB2, SPAG5, SPARC, SPATS2L, SPRY4, SPRYD3, SPTSSA, SQSTM1, SREBF2, SRP68, SRSF2, SSR3, SSU72, STAMBP, STC1, STK39, STMN1, STX3, SUCLG1, SUN2, SUPT16H, TAF3, TAF6L, TAOK1, TAX1BP1, TBK1, TBL1XR1, TCEAL1, TCF12, TCF3, TCF4, TDRP, TENT5A, TET2, TFAP2A, TFG, TFRC, THBS1, TIAM1, TIAM2, TICAM1, TIMP3, TIPARP, TLE3, TLE4, TMBIM6, TMCC1, TMED5, TMED7, TMED7-TICAM2, TMEM127, TMEM132B, TMEM168, TMEM183A, TMEM201, TMEM245, TMEM248, TMEM59, TMEM64, TMOD3, TNFSF10, TNIP1, TNKS2, TOB2, TOMM20, TOPORS, TOR1AIP1, TP53, TPD52L2, TRAF4, TRAM1, TRIM28, TRIM33, TRIM35, TRIM5, TRIM71, TRIP12, TRMO, TRPC3, TRPS1, TSC22D2, TSC22D3, TSN, TSPAN13, TSPAN17, TUB, TUBA1C, TXLNA, TXLNG, UBC, UBE2D1, UBE2J1, UBE2J2, UBE2N, UBE4A, UBN2, UBQLN2, UBR4, UBTD2, UBXN2B, UGCG, UHRF1, ULK3, UNC13B, UQCR10, USP18, USP28, USP34, USP36, UTP14A, UTP6, VAPB, VCAN, VCP, VEZF1, VGLL4, VPS13A, VPS53, WAPL, WDR6, WDR82, WEE1, WSB2, WWTR1, XRCC6, YES1, YOD1, YPEL3, YWHAB, YWHAE, YWHAG, YY1, ZBTB10, ZBTB18, ZBTB33, ZBTB35, ZBTB37, ZBTB44, ZBTB5, ZBTB7A, ZC3H11A, ZC3H15, ZC3H7B, ZCCHC14, ZCCHC24, ZEB2, ZFAND3, ZFHX3, ZFP36L2, ZFYVE16, ZIK1, ZKSCAN8, ZNF106, ZNF197, ZNF226, ZNF227, ZNF275, ZNF292, ZNF35, ZNF367, ZNF460, ZNF510, ZNF571, ZNF616, ZNF629, ZNF638, ZNF652, ZNF681, ZNF711, ZNF749, ZNF91, ZSWIM6, ZYX
Column: oncotarget-08-96154-s004.xls-Targets-HG-IEN_vs_LG-IEN-Unnamed_11; oncotarget-08-96154-s004.xls-Targets-HG-IEN_vs_NM-Unnamed_2
Caption: were related to ‘microRNAs in cancer’, ‘proteoglycans in cancer’, ‘hepatitis B’ and ‘cell cycle’ (**Supplementary Table 4**)

Paper: PMC5707088 (part 5 of 17)
